Paper: PMC13722065 (part 1 of 2)
Source: Rummagene, which extracts columns of genes from supplementary tables. Genes are given as human symbols even where the study used another organism, and not in the table's order.

Column: v1.xml-Table_1-Gene_name
Genes (20): ANP32B ATOX1 BIN1 CFDP1 HMGB3 IAH1 LBH LRRFIP1 MAGEA9 NASP NCKAP1 NUCKS1 PDAP1 PPP1R14B RPL19 SUMO2 TBC1D5 TMSB10 WBP11 ZRANB2

Column: v1.xml-Table_2-Gene_name
Genes (20): APOM BMP4 COL12A1 GLS ITIH2 LUM MATN2 MFGE8 NIPSNAP1 PI15 PLCD1 PRELP RIOK1 SEMA3B SERPINE2 STOML2 THBS1 THBS2 TMEM63A WNT11

Column: mmc1.pdf-3-Protein_Gene_name
Genes (15): AKAP12 ALDH1L2 BCL9 CAV1 CCNH CNN1 COL1A1 CRISPLD1 GDF15 GDF6 HHIP PUSL1 RFT1 SRPX2 TP53I11

Column: mmc6.xlsx-Cluster-Unnamed_1
Genes (2123): A2M AACS AAGAB ABCB6 ABCD3 ABCE1 ABCF3 ABHD10 ABHD11 ABI1 ABRAXAS2 ABT1 ACAA2 ACADS ACADVL ACAT2 ACBD3 ACIN1 ACLY ACOT11 ACOT13 ACOT7 ACOT9 ACOX1 ACP1 ACSS2 ACTL6A ACTR2 ACTR3 ACTR5 ACYP1 ADAM10 ADAM15 ADD3 ADH5 ADISSP ADNP ADPRS AFAP1 AFG2B AFP AGFG1 AGL AGO2 AGRN AGTRAP AHCY AHCYL1 AHDC1 AHNAK AIDA AIFM2 AIMP2 AK1 AK3 AK5 AKAP8 AKR1A1 AKR1B1 AKT1S1 ALAD ALCAM ALDH18A1 ALDH1B1 ALDH2 ALDH4A1 ALDH6A1 ALDH9A1 ALG13 ALG2 ALKBH4 ALKBH5 ALYREF ANAPC10 ANGEL2 ANGPTL2 ANKFY1 ANKLE2 ANKMY2 ANKZF1 ANP32B ANXA1 ANXA11 ANXA4 ANXA7 AP1B1 AP1G1 AP2A1 AP2B1 AP3D1 AP3M1 AP3S1 APBB2 APEH API5 APMAP APOA1 APOC3 APOE APOM APOOL APPL1 AQR ARAP1 ARCN1 ARF5 ARFIP1 ARG2 ARHGAP1 ARHGAP5 ARHGEF12 ARHGEF2 ARHGEF6 ARID1A ARIH2 ARL2 ARL8A ARMCX3 ARNT ARPC1A ARPC1B ARPC2 ARPC3 ARPC5 ARSA ARSB ASCC3 ASF1A ASH2L ASNS ASPH ASRGL1 ATAD2 ATAD3A ATG16L1 ATG3 ATOX1 ATP13A1 ATP1A1 ATP1B3 ATP2C1 ATP5F1A ATP5F1B ATP5F1C ATP5F1D ATP5ME ATP5MK ATP5PB ATP5PD ATP5PF ATP5PO ATP6V1B2 ATP6V1E1 ATRIP ATXN10 ATXN2L ATXN7L3B AUH AUP1 B4GAT1 BABAM1 BAG2 BAG3 BAG6 BANF1 BASP1 BAX BAZ1A BAZ1B BAZ2A BCAM BCAS2 BCAT1 BCL2L1 BDH1 BICRA BID BIN1 BIRC6 BLOC1S6 BLVRA BMP1 BMP4 BMS1 BOD1 BOLA1 BOP1 BORCS5 BORCS6 BRCC3 BRD3 BRD4 BRD8 BRIX1 BRK1 BRMS1L BROX BTAF1 BTD BTN2A1 BUB3 BUD13 C11orf68 C1D C1QBP C1orf198 C1orf35 C2CD5 C4BPA CAB39 CACNG6 CACYBP CAD CADM1 CALU CAMK1 CAMK1D CAMK2D CAND1 CAND2 CAP1 CAPN2 CAPZA1 CAPZA2 CAPZB CARHSP1 CARS2 CASP2 CASP3 CASP7 CAT CAVIN1 CBFB CBLL1 CBR1 CBR3 CBX1 CBX3 CBX5 CBX8 CCAR1 CCDC12 CCDC124 CCDC134 CCDC22 CCDC47 CCDC50 CCDC6 CCDC93 CCDC97 CCN1 CCN4 CCNK CCNT1 CCNYL1 CCS CCT2 CCT3 CCT4 CCT6A CCT8 CD109 CD276 CD2AP CD320 CD47 CD58 CD9 CDC26 CDC34 CDC42EP1 CDC42EP4 CDC5L CDH15 CDK2 CDK2AP1 CDK5 CDK9 CDKAL1 CDKN2AIP CDON CEBPB CEBPG CENPB CENPC CERCAM CFAP20 CFDP1 CFL2 CGGBP1 CGREF1 CHAC2 CHAF1B CHAMP1 CHCHD3 CHCHD4 CHCHD5 CHD1 CHERP CHM CHMP1B CHMP2A CHMP5 CHP1 CHPF CHRAC1 CIAO2B CIC CISD1 CKAP4 CKAP5 CKM CKMT1A CLGN CLIC1 CLIC4 CLIC5 CLINT1 CLMP CLPTM1 CLPX CLTA CLTB CLUH CMAS CMSS1 CNDP2 CNN3 CNNM3 CNNM4 CNOT1 CNOT6L CNOT9 CNP CNPY3 COA4 COA7 COG6 COIL COL11A1 COL12A1 COL14A1 COL18A1 COL1A1 COL1A2 COL5A1 COL6A1 COL6A2 COLEC12 COLGALT1 COMMD2 COMMD6 COMMD9 COPB1 COPE COPG1 COPG2 COPS3 COPS5 COPS6 COPS7A CORO1B COTL1 COX17 COX19 COX4I1 COX5B COX6B1 COX6C COX7A2 COX7A2L COXFA4 CPE CPNE3 CPOX CPQ CPSF1 CPSF2 CPSF3 CPSF6 CPT1A CRK CRKL CRNKL1 CROCC CRTAP CRTC1 CRYBG1 CRYZ CS CSE1L CSK CSPG4 CSRP1 CSTB CSTF1 CSTF2T CSTF3 CTBS CTNNBL1 CTR9 CTSA CTTN CTTNBP2NL CUL3 CUX1 CWC22 CXADR CXXC5 CYB5A CYB5R1 CYC1 CYCS CYRIB CZIB DAB2 DAG1 DAPK3 DARS1 DAXX DBI DCAF1 DCAF13 DCPS DCTN3 DCTN4 DCTPP1 DDAH1 DDAH2 DDI2 DDOST DDRGK1 DDX17 DDX18 DDX27 DDX31 DDX41 DDX42 DDX47 DDX50 DDX51 DDX54 DDX6 DECR1 DENR DERPC DFFA DHCR24 DHFR DHRS1 DHRS4 DHX15 DHX29 DHX30 DHX33 DHX38 DHX8 DHX9 DIDO1 DIP2B DLD DLST DNAJA1 DNAJA2 DNAJA3 DNAJB2 DNAJB4 DNAJC10 DNAJC11 DNAJC17 DNAJC3 DNAJC5 DNAJC8 DNAJC9 DNLZ DNM2 DNPH1 DNTTIP2 DOCK1 DPH5 DPP7 DPY30 DPYD DPYSL3 DPYSL4 DPYSL5 DR1 DRG1 DSP DSTN DTD1 DTX3L DUS3L DUSP23 DUSP3 DYNC1I2 DYNC1LI1 DYNC1LI2 DYNLL2 DYNLRB1 DYNLT1 EBNA1BP2 ECH1 ECHDC1 ECHS1 ECI1 ECI2 ECM1 ECPAS EDC4 EDF1 EDIL3 EEA1 EEF1B2 EEF1G EEF2 EFHD2 EFR3A EHBP1 EHD4 EIF2B1 EIF2B3 EIF2B4 EIF2S2 EIF3A EIF3B EIF3D EIF3F EIF3J EIF3M EIF4A1 EIF4A2 EIF4A3 EIF4B EIF4E EIF4G3 EIF5A EIF5B EIF6 ELAVL1 ELF1 ELP2 ELP5 EMC2 EMC7 EMILIN1 EMILIN3 EML4 ENDOG ENO2 ENO3 ENOPH1 ENPP4 ENTPD3 ENY2 EPB41L5 EPDR1 EPHA2 EPHX1 EPN1 EPS8 ERAP1 ERCC3 ERI3 ERLIN1 ESD ESF1 ESS2 ESYT1 ESYT2 ETF1 ETFB EXD2 EXOC1 EXOC2 EXOC3 EXOC4 EXOC8 EXOSC10 EXOSC6 EXOSC7 EXOSC9 EZR F5 FABP3 FABP5 FADS2 FAF1 FAF2 FAH FAHD1 FAIM FAM120A FAM168A FAM169A FAM177A1 FAM219A FAM3C FAM50A FAM91A1 FARP2 FARSA FARSB FASN FAT1 FAT3 FAT4 FAU FBL FBLN1 FBLN2 FBN2 FGFBP2 FGFR1 FH FHL1 FHL2 FHL3 FILIP1L FIS1 FKBP10 FKBP3 FKBP4 FKBP9 FLII FLNA FLNC FLOT2 FLYWCH2 FN1 FOSL2 FOXJ2 FOXK1 FOXO3 FRMD6 FSCN1 FSTL1 FTL FTO FTSJ3 FUCA2 FUNDC2 FUS FXR2 FXYD6 FYN GAA GABPA GADD45GIP1 GALNS GALNT2 GANAB GAR1 GART GBA1 GBP1 GBP2 GCA GCC1 GCDH GDI1 GDI2 GEMIN5 GEMIN6 GET3 GET4 GFM1 GGA1 GGA2 GGH GID8 GIGYF1 GINS3 GIPC1 GJA1 GLI2 GLIPR2 GLIS1 GLMN GLO1 GLRX GLRX3 GLRX5 GLS GMDS GMEB2 GMFB GMPPB GNA12 GNL2 GNL3 GNL3L GNPDA1 GNPDA2 GOLGA4 GOLGA5 GOLIM4 GOLM1 GOLPH3 GON7 GOT1 GOT2 GPATCH1 GPATCH11 GPC1 GPC4 GPC6 GPD2 GPI GPKOW GPN1 GPNMB GPR107 GPS1 GPSM1 GPX7 GRB2 GRPEL1 GRWD1 GSN GSR GSTM3 GSTO1 GSTP1 GTF2A1 GTF2A2 GTF2H1 GTF3C1 GTF3C4 GTF3C6 GTPBP1 GTPBP4 GUSB H1-10 H1-5 H2AC21 H4C1 H6PD HACD3 HAPLN1 HAT1 HDAC3 HDDC2 HDGF HDGFL3 HDHD5 HDLBP HEBP1 HEBP2 HEXIM1 HIBADH HINT1 HINT2 HIP1 HIRA HLTF HMG20A HMGA1 HMGB3 HMGCL HMGCS1 HNRNPA0 HNRNPDL HNRNPH3 HNRNPK HNRNPLL HNRNPM HPF1 HPRT1 HS2ST1 HSD17B10 HSD17B11 HSDL1 HSDL2 HSF1 HSP90AA1 HSP90AB1 HSPA13 HSPA14 HSPA1L HSPA4 HSPB7 HSPB8 HSPG2 HSPH1 HTATIP2 HTATSF1 HUWE1 HYPK IAH1 IARS2 IDH1 IDH2 IDI1 IFI16 IFI35 IFITM5 IFT25 IGF2BP2 IGF2BP3 IGF2R IGSF8 IK IKBIP ILF2 ILF3 ILK IMMT IMP3 IMPA1 INA INCENP INPPL1 INTS1 INTS12 INTS2 INTS5 IPO7 IPO9 IRF2BP1 IRF2BP2 IRF2BPL IRGQ ISCU ISG15 ISOC1 ITGA10 ITGA11 ITGA4 ITGAE ITGB1 ITIH2 ITIH3 ITIH4 JMJD6 JPT1 KANK2 KANK4 KARS1 KATNAL1 KCMF1 KCTD12 KDM3B KGD4 KHDRBS1 KIAA1217 KIDINS220 KIF11 KIF21A KIFC1 KIRREL1 KLC2 KLC4 KPNA1 KPNA2 KRI1 KRR1 KRT18 KTN1 L2HGDH LACTB LACTB2 LAGE3 LAMA4 LAMB1 LAMB2 LAMC1 LAMP1 LAMP2 LAMTOR1 LAMTOR2 LAMTOR3 LAMTOR5 LANCL1 LBH LDB1 LDHA LDHB LEO1 LETM1 LGALS1 LGALS3 LGALS3BP LGALSL LGMN LIG3 LIMD1 LIN54 LIN7C LIPA LIX1L LLPH LMAN1 LMAN2 LMNB1 LMNB2 LNPEP LNPK LRCH1 LRIF1 LRP1 LRRC15 LRRC17 LRRC40 LRRC47 LRRC59 LRRFIP1 LRRFIP2 LSG1 LSM1 LSM12 LSM14A LSM14B LSM2 LSM3 LSM6 LSM7 LTA4H LTF LTV1 LUC7L3 LUM LYPLA1 LYRM2 LYSMD2 LZIC LZTS1 MAFG MAGEA1 MAGEA9 MAGEC2 MAN1A1 MAN1B1 MAN2A1 MAN2B1 MAN2B2 MANF MAP2K2 MAP4K5 MAPDA MAPK1 MAPRE1 MAPRE2 MARCHF5 MARCKS MARCKSL1 MARS1 MAT2A MATN2 MAVS MBOAT7 MCAM MCM2 MCM3 MCM3AP MCM6 MCM7 MCMBP MCTS1 MDC1 MDH2 MDN1 ME1 MEAF6 MECP2 MED1 MED11 MED15 MED18 MED20 MED21 MED22 MED25 MED27 MED28 MED4 MEF2D MELTF MEPCE METTL1 METTL13 METTL16 METTL2B METTL3 MEX3A MFAP1 MFGE8 MFN1 MFSD1 MGAT1 MGST2 MGST3 MIA2 MIB2 MICOS13 MIER1 MIF MIOS MIX23 MKI67 MLF2 MLLT1 MMP14 MMUT MNAT1 MOCS2 MON2 MORC2 MORC3 MOV10 MPDU1 MPHOSPH8 MRC2 MRE11 MRFAP1 MRGBP MRI1 MRPL1 MRPL11 MRPL12 MRPL14 MRPL21 MRPL22 MRPL23 MRPL24 MRPL27 MRPL38 MRPL4 MRPL40 MRPL41 MRPL44 MRPL46 MRPL50 MRPL53 MRPL54 MRPL9 MRPS15 MRPS16 MRPS18A MRPS24 MRPS30 MRPS31 MRPS34 MRPS35 MRPS6 MRPS9 MRRF MRTO4 MSH2 MSRB3 MT-CO2 MTA1 MTA2 MTAP MTCH2 MTHFD2 MTOR MTPN MTX1 MTX2 MVB12B MVP MXRA7 MXRA8 MYADM MYBBP1A MYH9 MYL9 MYLK MYO18A MYO1C MYO1E NAA10 NAA16 NAA30 NAB2 NACC1 NAE1 NAGLU NANS NAP1L5 NAPG NARS1 NASP NAT10 NAXD NAXE NCAPD2 NCAPG NCBP1 NCBP3 NCK2 NCKAP1 NCOA3 NCOA5 NCOR1 NCOR2 NDRG3 NDUFA12 NDUFA13 NDUFA2 NDUFA6 NDUFA7 NDUFA8 NDUFAB1 NDUFAF2 NDUFAF3 NDUFB1 NDUFB11 NDUFB3 NDUFB4 NDUFB5 NDUFB8 NDUFB9 NDUFS3 NDUFS4 NDUFS5 NDUFS6 NDUFS7 NDUFV2 NDUFV3 NEDD1 NEDD8 NELFB NENF NEU1 NEXN NFS1 NFU1 NFYB NHERF1 NHERF2 NHLRC2 NIBAN1 NIBAN2 NID1 NIFK NIPSNAP1 NIPSNAP3A NIT1 NLE1 NLN NME3 NMI NMNAT1 NMRAL1 NNMT NOC2L NOC3L NOC4L NOL9 NOP16 NOP2 NOP53 NOP56 NOP58 NOTUM NPC1 NPEPPS NPLOC4 NPM3 NPTN NQO2 NRAS NRBP1 NRDC NRF1 NRP2 NSA2 NSD2 NSDHL NSFL1C NSMCE1 NSMCE3 NSUN2 NT5C2 NT5C3A NT5DC2 NT5DC3 NTPCR NUCKS1 NUDC NUDCD2 NUDT1 NUDT14 NUDT19 NUDT2 NUDT5 NUMA1 NUMBL NUP133 NUP153 NUP188 NUP205 NUP210 NUP35 NUP37 NUP50 NXN OAT OBSL1 OCIAD2 OGFOD3 OPTN ORC2 ORC3 OSBP OSBPL11 OSBPL5 OSGEP OSTF1 OTUD4 OXCT1 OXR1 OXSM OXSR1 P3H1 P3H3 P4HA1 P4HA2 PABPN1 PACSIN3 PAF1 PAFAH1B2 PAK1 PAK1IP1 PAK2 PAK4 PALM PALM2AKAP2 PANX3 PAPSS1 PARP1 PARP12 PARP4 PARP9 PAWR PAXX PBDC1 PBK PBXIP1 PC PCBD1 PCBD2 PCDHGA7 PCID2 PCNP PCOLCE PCYOX1 PDAP1 PDCD11 PDCD4 PDCL PDCL3 PDE12 PDF PDHA1 PDHB PDIA5 PDIA6 PDLIM1 PDLIM4 PDP1 PDS5A PDS5B PDXDC1 PDXP PDZD11 PEBP1 PEF1 PES1 PEX1 PEX11B PEX14 PEX5 PFDN2 PFDN5 PFDN6 PFKL PFN2 PGAM1 PGAM5 PGD PGGT1B PGK1 PGM2 PGP PGRMC1 PGRMC2 PGS1 PHACTR4 PHF10 PHF2 PHF3 PHF5A PHLDB1 PHOSPHO1 PHPT1 PHRF1 PI15 PICALM PIN1 PIN4 PIR PITHD1 PITPNB PJA1 PKN2 PLA2G4A PLBD2 PLCB3 PLCD1 PLCG1 PLCH1 PLEC PLEKHF2 PLEKHO2 PLIN3 PLOD1 PLOD3 PLP2 PLPBP PLS1 PLS3 PLXNB2 PM20D2 PMF1 PMPCB PMVK PNN PNO1 PNPLA8 PNPT1 PODXL POFUT4 POGLUT1 POLD3 POLDIP2 POLE3 POLE4 POLR1A POLR1B POLR1D POLR2A POLR2B POLR2C POLR2F POLR2G POLR2I POLR2L POLR3D POMP PON2 POP1 POP7 PPA1 PPA2 PPAT PPIL4 PPM1A PPM1G PPME1 PPP1CA PPP1R10 PPP1R13L PPP1R14B PPP1R18 PPP1R8 PPP1R9B PPP2R2A PPP2R5E PPP4C PPP4R1 PPP4R3A PPP4R4 PPP6C PPP6R1 PRDX1 PRDX2 PRDX3 PRDX5 PRDX6 PRELP PRKAA1 PRKCA PRKCI PRKDC PRMT1 PRPF31 PRPF38A PRPF38B PRPF39 PRPF4 PRPF6 PRRC1 PRRC2A PRRC2B PRXL2A PSAP PSAT1 PSIP1 PSMA3 PSMA5 PSMA7 PSMB1 PSMB2 PSMB3 PSMB4 PSMB5 PSMB6 PSMB7 PSMB8 PSMC1 PSMC2 PSMC4 PSMC6 PSMD11 PSMD12 PSMD13 PSMD14 PSMD2 PSMD3 PSMD5 PSMD7 PSMD8 PSME1 PSME2 PSMG1 PSMG3 PSMG4 PSPC1 PTAR1 PTBP3 PTGDS PTGES3 PTK7 PTPN1 PTPN12 PTRH2 PTRHD1 PUM3 PURA PURB PUS7 PVR PWP2 PXN PYGB PYGL PYGO2 QNG1 QRSL1 QSOX1 QSOX2 RAB11B RAB11FIP5 RAB12 RAB13 RAB1B RAB21 RAB23 RAB24 RAB2A RAB2B RAB31 RAB32 RAB33B RAB34 RAB5A RAB5B RAB6A RAB9A RABGAP1 RABGEF1 RABGGTB RAD23B RAI14 RALY RANBP2 RANBP3 RANBP9 RANGAP1 RAP2B RARS1 RASA1 RBBP5 RBFOX2 RBM10 RBM12 RBM12B RBM14 RBM15 RBM15B RBM17 RBM22 RBM25 RBM28 RBM4 RBM5 RBM6 RBM8A RBMS2 RCC1 RCC2 RCN1 RCN3 RCOR1 RCOR2 RDH11 RECQL REL RER1 REXO2 RFC1 RFC2 RFC3 RFLNB RFX1 RGS19 RHEB RING1 RIOK1 RIOK2 RIOX1 RNASEH2A RNASEH2C RNF2 RNF214 RNF25 RNF40 RO60 RPA3 RPAP3 RPL10A RPL11 RPL13 RPL19 RPL21 RPL22 RPL23A RPL24 RPL27A RPL29 RPL31 RPL32 RPL34 RPL35 RPL35A RPL36 RPL37A RPL38 RPL5 RPL6 RPL7 RPLP1 RPN1 RPN2 RPP25L RPRD1B RPRD2 RPS11 RPS12 RPS13 RPS14 RPS18 RPS21 RPS23 RPS24 RPS25 RPS26 RPS27 RPS27L RPS28 RPS4X RPS6KB1 RPS8 RPS9 RPTOR RRBP1 RRM1 RRM2 RRM2B RRP1 RRP12 RRP15 RRP1B RRP36 RRP9 RRS1 RSBN1 RSBN1L RSF1 RSL24D1 RSU1 RTCA RTF1 RTL8C RTN1 RTN3 RTN4 RTRAF RUNX2 RUNX3 RUVBL1 RUVBL2 S100A10 S100A11 S100A13 S100A4 S100A6 SAFB SAFB2 SAMM50 SARS1 SCAF1 SCAF4 SCAF8 SCARB1 SCCPDH SCD SCIN SCLY SCO1 SCP2 SCPEP1 SCRN1 SDC1 SDC2 SDC4 SDCBP SDF2L1 SDF4 SEC11A SEC22B SEC23A SEC24A SEC24B SEC61B SEC63 SELENON SEMA3B SENP3 SEPHS1 SEPHS2 SEPTIN10 SEPTIN6 SEPTIN9 SERBP1 SERPINB1 SERPINC1 SERPINE2 SERPINI1 SETD3 SETD7 SF3A1 SF3A2 SF3A3 SF3B1 SF3B4 SF3B5 SF3B6 SFPQ SFSWAP SFXN1 SGCD SGF29 SGSH SH2B2 SH3BGRL SH3BGRL2 SH3BGRL3 SH3BP4 SH3GL1 SH3GLB1 SH3GLB2 SH3PXD2B SHMT1 SLAIN2 SLC12A2 SLC12A4 SLC12A9 SLC15A4 SLC17A5 SLC1A4 SLC1A5 SLC25A1 SLC25A11 SLC25A12 SLC25A13 SLC25A24 SLC25A25 SLC25A3 SLC25A5 SLC25A6 SLC2A1 SLC30A6 SLC34A3 SLC35A4 SLC35B2 SLC38A10 SLC39A14 SLC5A6 SLC7A1 SLC7A5 SLC8A1 SLIRP SLIT1 SMAD1 SMARCA5 SMARCC1 SMARCD1 SMC1A SMC2 SMC3 SMC5 SMC6 SMG9 SMIM20 SMN1 SMNDC1 SMPD1 SMTN SNAP29 SNAPIN SND1 SNF8 SNIP1 SNRNP27 SNRNP70 SNRPB2 SNRPC SNRPD1 SNRPD3 SNRPF SNTA1 SNTB1 SNTB2 SNU13 SNX12 SNX15 SNX17 SNX18 SNX3 SNX30 SNX4 SNX5 SNX6 SNX7 SNX8 SOD1 SOD2 SON SORD SP7 SPAG9 SPANXB1 SPARC SPART SPATS2 SPC24 SPCS3 SPDL1 SPEN SPOUT1 SPR SPRYD4 SPTAN1 SPTBN1 SPTLC1 SQLE SRBD1 SREK1 SRI SRP68 SRP72 SRPRA SRPRB SRPX SRRM2 SRRT SRSF1 SRSF10 SRSF11 SRSF2 SRSF5 SRSF6 SRSF7 SS18 SSB SSBP1 SSR3 SSR4 SSRP1 STAM STAM2 STARD3NL STARD7 STAU1 STEAP3 STIP1 STK10 STK11IP STK24 STK26 STK3 STK38 STMN1 STOM STOML2 STON2 STRAP STRBP STRN STRN3 STT3A STT3B STX12 STX17 STX7 SUB1 SUCLG1 SUFU SUGP1 SUGT1 SULT2B1 SUMO2 SUOX SUPT16H SUPT4H1 SUPT5H SUPT6H SURF6 SVIL SYAP1 SYF2 SYMPK SYNGR1 SYNM SYPL1 SZRD1 TAB1 TACO1 TAF5 TALDO1 TANC1 TANC2 TAOK1 TAOK2 TARS1 TBC1D13 TBC1D4 TBC1D5 TBC1D9B TBCA TBCC TBL1XR1 TBL3 TBX2 TCAF1 TCEA1 TCEAL4 TCERG1 TCF7 TDRKH TENM3 TERF2IP TFAP4 TGFBRAP1 TGOLN2 THBS1 THBS2 THOC1 THOC6 THTPA THUMPD1 TIAL1 TIMM10 TIMM10B TIMM13 TIMM22 TIMM8A TIMM8B TIMM9 TIMP2 TIPRL TKT TLE5 TLN1 TM9SF2 TM9SF3 TMED10 TMED4 TMED5 TMED7 TMED8 TMED9 TMEM115 TMEM119 TMEM123 TMEM192 TMEM230 TMEM43 TMEM63A TMEM87A TMLHE TMOD3 TMPO TMSB10 TMSB4X TMX1 TMX3 TMX4 TOMM20 TOMM22 TOMM40 TOMM5 TOMM6 TOMM70 TOP1 TOP2A TOR1A TOR1AIP2 TOR1B TOR2A TOR3A TP53RK TPBG TPI1 TPM2 TPMT TPR TPRKB TPST1 TRA2A TRA2B TRADD TRAP1 TRAPPC1 TRIM25 TRIM26 TRIM27 TRIM28 TRIM3 TRIP6 TRIR TRMT112 TRMT5 TRMT6 TRNAU1AP TRUB1 TSC2 TSC22D1 TSC22D4 TSEN34 TSFM TSN TTC4 TTK TTLL12 TUBA4A TUBB TUBB1 TUBB2A TUBB2B TUBB4B TUFM TXLNA TXLNG TXN TXN2 TXNDC16 TXNDC5 TXNDC9 TXNL4B TXNRD1 TXNRD2 U2AF1 U2AF2 UAP1L1 UBA2 UBA6 UBE2A UBE2G2 UBE2I UBE2K UBE2M UBE2O UBE2Q1 UBE2R2 UBLCP1 UBQLN1 UBQLN2 UBQLN4 UBR4 UBR5 UBXN4 UBXN7 UCHL3 UCK2 UFC1 UFD1 UFL1 UFM1 UGGT1 UGGT2 UMPS UNC119B UNC45A UNC5B UNK UPF1 UPF2 UQCC2 UQCC3 UQCR10 UQCRB UQCRC1 UQCRC2 UQCRFS1 UQCRQ UROD USO1 USP11 USP14 USP15 USP33 USP36 USP47 USP48 USP5 UTP14A UTP18 UTP20 UTP6 UTRN VAPB VAV2 VBP1 VCL VDAC1 VDAC3 VMA21 VPS13C VPS26A VPS26C VPS29 VPS35 VPS36 VPS4B VSNL1 VTI1B VTN WARS1 WARS2 WASF2 WASL WBP11 WDHD1 WDR11 WDR12 WDR13 WDR3 WDR33 WDR36 WDR4 WDR48 WDR5 WDR55 WDR75 WDR76 WIPF1 WIPI2 WNT11 WTAP XPO5 XPO7 XRCC1 XRCC5 XRCC6 XRN2 XTBD1 XXYLT1 YBX3 YEATS2 YIPF4 YIPF5 YME1L1 YTHDC1 YTHDF2 YTHDF3 YWHAB YWHAE YWHAG YWHAH YWHAQ ZBTB2 ZC3H13 ZC3H18 ZC3H7B ZC3HAV1L ZCCHC8 ZFP36L1 ZFR ZFYVE16 ZHX1 ZHX2 ZMPSTE24 ZMYM2 ZMYND8 ZNF143 ZNF148 ZNF24 ZNF281 ZNF318 ZNF326 ZNF346 ZNF579 ZNF593 ZNF638 ZNF830 ZNHIT6 ZPR1 ZRANB2

Column: mmc7.xlsx-OC_vs_OB-Unnamed_1
Genes (1548): A2M AACS ABCB6 ABCD3 ABCE1 ABCF3 ABHD10 ABHD11 ABI1 ABRAXAS2 ABT1 ACAA2 ACADS ACADVL ACAT2 ACBD3 ACIN1 ACLY ACOT11 ACOT13 ACOT7 ACOT9 ACOX1 ACTL6A ACTR2 ACTR3 ACYP1 ADAM10 ADD3 ADH5 ADISSP ADNP ADPRS AFG2B AFP AGFG1 AGO2 AGRN AHCY AHDC1 AIDA AIFM2 AIMP2 AK1 AK3 AK5 AKAP8 AKR1B1 AKT1S1 ALAD ALCAM ALDH18A1 ALDH1B1 ALDH2 ALDH6A1 ALDH9A1 ALKBH4 ALKBH5 ALYREF ANAPC10 ANGPTL2 ANKFY1 ANKLE2 ANKMY2 ANKZF1 ANP32B ANXA11 ANXA4 ANXA7 AP1B1 AP1G1 AP2A1 AP2B1 AP3M1 AP3S1 APBB2 APEH API5 APMAP APOA1 APOC3 APOE APOM APOOL APPL1 AQR ARCN1 ARFIP1 ARG2 ARHGAP5 ARHGEF12 ARID1A ARL2 ARMCX3 ARNT ARPC1A ARPC1B ARSB ASCC3 ASF1A ASH2L ASNS ASPH ASRGL1 ATAD2 ATAD3A ATG3 ATG7 ATOX1 ATP13A1 ATP2C1 ATP5F1A ATP5F1B ATP5F1C ATP5F1D ATP5ME ATP5MK ATP5PB ATP5PD ATP5PF ATP5PO ATRIP ATXN2L AUH AUP1 B4GAT1 BABAM1 BAG2 BAG3 BANF1 BANP BASP1 BAX BAZ1A BAZ1B BCAM BCAS2 BCAT1 BCL2L1 BID BIN1 BMP1 BMP4 BOD1 BORCS6 BRD3 BRD4 BRD8 BRK1 BRMS1L BROX BTAF1 BTN2A1 BUB3 BUD13 C11orf68 C1D C1QBP C1orf198 C1orf35 C4BPA CAB39 CACNG6 CACYBP CAD CAMK1 CAMK2D CAND1 CAND2 CAP1 CAPZA1 CAPZA2 CAPZB CARS2 CASP2 CASP3 CASP7 CAT CAVIN1 CBLL1 CBR3 CBX1 CBX3 CBX5 CBX8 CCDC12 CCDC124 CCDC134 CCDC47 CCDC50 CCDC6 CCDC93 CCN1 CCN4 CCNK CCS CCT6A CCT8 CD109 CD276 CD2AP CD320 CD47 CD9 CDC26 CDC34 CDC42EP4 CDC5L CDH15 CDKAL1 CDKN2AIP CDON CEBPB CEBPG CENPC CERCAM CFDP1 CFL2 CGREF1 CHAF1B CHAMP1 CHCHD3 CHERP CHID1 CHMP2A CHMP5 CHP1 CIAO2B CIC CISD1 CKAP4 CKM CKMT1A CLGN CLIC1 CLIC4 CLIC5 CLINT1 CLPTM1 CLPX CLTA CLTB CLUH CMAS CMSS1 CNDP2 CNN3 CNNM3 CNNM4 CNOT1 CNOT6L CNOT9 CNPY3 COA7 COG6 COL11A1 COL12A1 COL14A1 COL18A1 COL1A1 COL1A2 COL5A1 COL6A1 COL6A2 COLEC12 COLGALT1 COMMD2 COMMD9 COPE COPS3 COPS5 COPS6 COPS7A CORO1B COTL1 COX17 COX19 COX4I1 COX5B COX6B1 COX6C COX7A2 COX7A2L CPE CPNE3 CPSF1 CPSF2 CPSF3 CPSF6 CPT1A CRK CRKL CRTAP CRTC1 CS CSK CSPG4 CSRP1 CSTB CSTF1 CSTF2T CSTF3 CTTN CTTNBP2NL CUL3 CUX1 CXXC5 CYB5A CYB5R1 CYC1 CYRIB CZIB DAB2 DARS1 DAXX DBI DCAF1 DCAF13 DCPS DCTN4 DCTPP1 DDAH1 DDAH2 DDI2 DDOST DDRGK1 DDX17 DDX18 DDX31 DDX41 DDX42 DDX51 DDX6 DECR1 DENR DERPC DFFA DHCR24 DHFR DHRS1 DHX15 DHX30 DHX33 DHX38 DHX8 DHX9 DLD DLST DNAJA1 DNAJA2 DNAJA3 DNAJB2 DNAJB4 DNAJC17 DNAJC3 DNAJC8 DNAJC9 DNLZ DNM2 DNPH1 DNTTIP2 DPY30 DPYSL3 DPYSL5 DRG1 DSP DTD1 DTNBP1 DTX3L DTYMK DUS3L DUSP23 DYNC1LI1 DYNLL2 DYNLRB1 EBNA1BP2 ECH1 ECHS1 ECI1 ECI2 EDF1 EDIL3 EEA1 EEF1B2 EEF1G EEF2 EFHD2 EHBP1 EHD4 EIF2B1 EIF2B3 EIF2S2 EIF3A EIF3B EIF3D EIF3F EIF3J EIF3M EIF4A1 EIF4A2 EIF4A3 EIF4E EIF4G3 ELAVL1 ELP5 EMC2 EMC7 EMILIN3 ENO2 ENO3 ENOPH1 ENY2 EPB41L5 EPDR1 EPHA2 EPHX1 EPN1 EPS8 ERCC3 ERH ESF1 ESYT1 ESYT2 ETF1 ETFB EWSR1 EXD2 EXOC1 EXOC2 EXOC3 EXOSC10 EXOSC6 EXOSC7 EXOSC9 EZR F5 FABP3 FABP5 FADS2 FAF1 FAF2 FAH FAHD1 FAIM FAM169A FAM219A FAM3C FAM50A FARP2 FARSA FARSB FAT1 FAT3 FAT4 FAU FBL FBLN1 FBLN2 FBN2 FH FHL1 FHL2 FILIP1L FKBP3 FKBP4 FLNA FLNC FLOT2 FLYWCH2 FN1 FOSL2 FOXO3 FRMD6 FSCN1 FSTL1 FTO FTSJ3 FUCA2 FUNDC2 FXR2 GADD45GIP1 GALNS GALNT2 GART GBP1 GCC1 GCDH GDI1 GDI2 GEMIN6 GET3 GFM1 GGA1 GGA2 GIGYF1 GINS3 GLI2 GLIPR2 GLIS1 GLMN GLO1 GLRX GLRX3 GLRX5 GLS GMDS GMEB2 GMFB GNL3 GNPDA1 GNPDA2 GOLGA4 GOLIM4 GOLM1 GOT1 GOT2 GPATCH1 GPATCH11 GPC1 GPC4 GPD2 GPKOW GPNMB GPR107 GPS1 GPSM1 GPX7 GRB2 GRPEL1 GSN GSR GSTO1 GSTP1 GTF2A2 GTF2H1 GTF3C1 GTF3C4 H1-10 H4C1 H6PD HACD3 HAPLN1 HAT1 HDDC2 HDGF HDGFL3 HDHD5 HDLBP HEBP1 HEBP2 HEXIM1 HIBADH HINT1 HINT2 HIP1 HIRA HLTF HMGA1 HMGB3 HMGCL HMGCS1 HNRNPA0 HNRNPDL HNRNPH3 HNRNPM HNRNPUL2 HPF1 HPRT1 HS2ST1 HSD17B10 HSD17B11 HSDL2 HSF1 HSP90AA1 HSP90AB1 HSPA13 HSPA14 HSPA1L HSPA4 HSPB8 HSPG2 HTATIP2 HTATSF1 HYPK IAH1 IARS2 IDH1 IDH2 IDI1 IFI16 IFITM5 IGF2BP2 IGF2BP3 IGF2R IGSF8 IKBIP ILF2 ILF3 IMMT IMP3 INA INTS1 INTS5 IPO7 IPO9 IRF2BP1 IRF2BP2 IRGQ ISCU ISG15 ITGA10 ITGA4 ITGAE ITGB1 ITIH2 ITIH3 JPT1 KANK4 KATNAL1 KCMF1 KCTD12 KDM3B KGD4 KIAA1217 KIDINS220 KIF21A KIFC1 KIRREL1 KLC2 KLC4 KRI1 KRT18 LACTB LACTB2 LAGE3 LAMB1 LAMB2 LAMC1 LAMP1 LAMTOR1 LANCL1 LBH LDB1 LDHA LDHB LEO1 LETM1 LGALS1 LGALS3BP LGMN LIG3 LIMD1 LIN54 LIN7C LIPA LIX1L LLPH LMAN2 LNPK LRCH1 LRIF1 LRP1 LRRC15 LRRC17 LRRC47 LRRC59 LRRFIP1 LRRFIP2 LSG1 LSM1 LSM12 LSM14B LSM2 LSM3 LSM6 LSM7 LTA4H LTF LTV1 LUC7L3 LUM LYRM2 LYSMD2 LZIC MAFG MAGEA9 MAGEC2 MAN1A1 MAN2A1 MAN2B1 MANF MAP2K2 MAPK1 MAPRE1 MARCKS MARCKSL1 MARS1 MATN2 MBLAC2 MCAM MCM2 MCM6 MCM7 MCMBP MCTS1 MDC1 MDH2 MDN1 ME1 MEAF6 MED15 MED20 MED21 MED25 MED27 MED4 MEF2D MELTF MEPCE METTL1 METTL13 MEX3A MFAP1 MFGE8 MGAT1 MGST2 MIA2 MIB2 MIER1 MIF MKI67 MLF2 MLLT1 MMUT MNAT1 MOCS2 MORC2 MORC3 MOV10 MPDU1 MPHOSPH8 MRC2 MRFAP1 MRGBP MRI1 MRPL1 MRPL11 MRPL12 MRPL14 MRPL21 MRPL22 MRPL23 MRPL24 MRPL27 MRPL38 MRPL4 MRPL40 MRPL41 MRPL44 MRPL46 MRPL50 MRPL53 MRPL54 MRPL9 MRPS15 MRPS16 MRPS18A MRPS24 MRPS30 MRPS31 MRPS34 MRPS6 MRRF MSH2 MSRB3 MT-CO2 MTA1 MTAP MTOR MTPN MTX1 MVB12B MVP MXRA7 MXRA8 MYADM MYBBP1A MYL9 MYLK MYO18A MYO1C MYO1E NAB2 NAE1 NAP1L5 NASP NAXE NCBP1 NCBP3 NCKAP1 NCLN NCOA3 NCOR2 NDRG3 NDUFA12 NDUFA13 NDUFA2 NDUFA6 NDUFA8 NDUFAB1 NDUFAF2 NDUFAF3 NDUFB1 NDUFB11 NDUFB3 NDUFB4 NDUFB5 NDUFB8 NDUFB9 NDUFS3 NDUFS4 NDUFS5 NDUFS6 NDUFS7 NDUFV2 NDUFV3 NENF NEXN NFS1 NFU1 NFYB NHERF1 NHERF2 NHLRC2 NIBAN1 NIBAN2 NID1 NIPSNAP1 NIPSNAP3A NIT1 NLE1 NME3 NMI NMNAT1 NMRAL1 NOC3L NOC4L NOP16 NOP53 NOP56 NOP58 NOP9 NOTUM NPEPPS NPLOC4 NPM3 NPTN NQO2 NRBP1 NRDC NRF1 NRP2 NSA2 NSD2 NSDHL NSFL1C NSMCE3 NSUN2 NT5C2 NT5C3A NT5DC3 NTPCR NUCKS1 NUDC NUDCD2 NUDT1 NUDT14 NUDT19 NUDT2 NUDT5 NUP133 NUP153 NUP205 NUP210 NUP50 OAT OGFOD3 ORC2 ORC3 OSBP OSBPL11 OSBPL5 OSGEP OSTF1 OXCT1 OXSM OXSR1 P3H1 P3H3 P4HA1 P4HA2 PABPN1 PACSIN3 PAF1 PAK1 PAK1IP1 PAK2 PAK4 PALM PALM2AKAP2 PANX3 PARP12 PARP4 PARP9 PAWR PAXX PBDC1 PBXIP1 PC PCBD1 PCDHGA7 PCID2 PCNP PCOLCE PCYOX1 PDAP1 PDCD11 PDCD4 PDCL PDCL3 PDE12 PDF PDHA1 PDHB PDIA5 PDIA6 PDLIM1 PDLIM4 PDP1 PDS5A PDS5B PDXP PDZD11 PEBP1 PES1 PEX1 PEX14 PEX5 PFAS PFDN2 PFDN5 PFDN6 PFN2 PGAM1 PGD PGK1 PGM2 PGP PGS1 PHACTR4 PHF10 PHF2 PHF3 PHF5A PHLDB1 PHOSPHO1 PHRF1 PI15 PICALM PIN1 PIN4 PIR PITHD1 PITPNB PJA1 PKN2 PLA2G4A PLCB3 PLCD1 PLCH1 PLEKHO2 PLIN3 PLOD1 PLP2 PLPBP PLS1 PLS3 PLXNB2 PM20D2 PMF1 PMPCB PMVK PNN PNO1 PNPLA8 PNPT1 PODXL POLDIP2 POLE3 POLR2F POLR2G POLR2I POLR2L POMP PON2 POP1 PPA1 PPA2 PPAT PPIL4 PPM1A PPM1G PPME1 PPP1R10 PPP1R14B PPP1R18 PPP2R5E PPP4C PPP4R1 PPP4R4 PPP6C PRDX1 PRDX2 PRDX3 PRDX6 PRELP PRKCA PRKDC PRMT1 PRPF38B PRPF39 PRPF6 PRRC1 PRRC2A PRRC2B PRXL2A PSIP1 PSMA3 PSMA5 PSMA7 PSMB1 PSMB2 PSMB3 PSMB4 PSMB5 PSMB6 PSMB7 PSMB8 PSMC1 PSMC2 PSMC4 PSMC6 PSMD11 PSMD12 PSMD13 PSMD14 PSMD5 PSMD7 PSMD8 PSME1 PSME2 PSMG1 PSMG3 PSMG4 PSPC1 PTK7 PTPN1 PTPN13 PTRH2 PTRHD1 PUM3 PWP2 PXN PYGO2 QNG1 QRSL1 QSOX1 QSOX2 RAB11B RAB13 RAB1B RAB21 RAB23 RAB2B RAB31 RAB32 RAB33B RAB34 RAB5A RAB5B RAB6A RAB9A RAD23B RAI14 RANBP3 RANBP9 RANGAP1 RAP2B RARS1 RASA1 RBBP5 RBFOX2 RBM10 RBM12 RBM12B RBM15 RBM15B RBM22 RBM28 RBM5 RBM6 RBM8A RBMS2 RCC1 RCC2 RCOR1 RCOR2 RDH11 RECQL REXO2 RFC1 RFLNB RGS19 RIOK1 RIOK2 RIOX1 RNASEH2A RNF2 RNF214 RNF40 RO60 RPAP3 RPL10A RPL11 RPL13 RPL19 RPL21 RPL22 RPL23A RPL27A RPL29 RPL31 RPL34 RPL35 RPL35A RPL36 RPL5 RPL6 RPL7 RPN1 RPRD1B RPRD2 RPS12 RPS13 RPS14 RPS21 RPS25 RPS27 RPS27L RPS28 RPS8 RPS9 RPTOR RRBP1 RRM1 RRM2 RRM2B RRP1 RRP15 RRP1B RRP36 RRP9 RRS1 RSBN1 RSBN1L RSF1 RSL24D1 RSU1 RTCA RTF1 RTL8C RTN1 RTN3 RTRAF RUNX1 RUNX2 RUNX3 RUVBL1 RUVBL2 S100A10 S100A4 S100A6 SAFB2 SAMM50 SARS1 SCAF1 SCAF4 SCAF8 SCARB1 SCCPDH SCD SCLY SCO1 SCPEP1 SDC2 SDC4 SDF2L1 SDF4 SEC22B SEC23A SEC24A SEC63 SELENON SEMA3B SENP3 SEPHS1 SEPHS2 SEPTIN10 SEPTIN6 SERBP1 SERINC1 SERPINB1 SERPINC1 SERPINE2 SETD7 SF3A1 SF3A3 SF3B4 SF3B6 SFPQ SFSWAP SFXN1 SGCD SGF29 SGSH SH2B2 SH3BGRL SH3BGRL2 SH3BGRL3 SH3BP4 SH3GL1 SH3PXD2B SLAIN2 SLC12A2 SLC12A4 SLC1A5 SLC25A1 SLC25A11 SLC25A12 SLC25A13 SLC25A24 SLC25A25 SLC25A3 SLC25A5 SLC25A6 SLC2A1 SLC34A3 SLC35A4 SLC7A1 SLC8A1 SLIT1 SMARCA5 SMARCD1 SMC2 SMC3 SMC5 SMG9 SMIM20 SMNDC1 SNAPIN SND1 SNF8 SNIP1 SNRNP27 SNRNP70 SNRPC SNRPD1 SNRPD3 SNRPF SNTB1 SNX12 SNX15 SNX18 SNX3 SNX30 SNX5 SNX6 SNX7 SNX8 SOD1 SOD2 SON SORD SP7 SPAG9 SPANXB1 SPARC SPCS3 SPDL1 SPR SPRYD4 SPTBN1 SPTLC1 SQLE SREK1 SRI SRP68 SRPRA SRPRB SRPX SRRM2 SRRT SRSF1 SRSF10 SRSF11 SRSF2 SRSF5 SRSF7 SS18 SSB SSBP1 SSR4 SSRP1 STAM STAM2 STARD7 STAU1 STIP1 STK10 STK11IP STK24 STK38 STMN1 STOML2 STON2 STRAP STRN STRN3 STT3A SUB1 SUFU SUGP1 SUGT1 SULT2B1 SUMO2 SUPT4H1 SUPT5H SURF6 SYAP1 SYPL1 SZRD1 TAB1 TALDO1 TANC1 TANC2 TAOK2 TARS1 TBC1D5 TBCC TBL1XR1 TBL3 TCAF1 TCEA1 TCEAL4 TCERG1 TCF7 TDRKH TERF2IP TGOLN2 THBS1 THBS2 THTPA THUMPD1 TIAL1 TIMM10 TIMM10B TIMM22 TIMP2 TIPRL TKT TLE5 TLN1 TM9SF2 TMED10 TMED4 TMED5 TMED7 TMED9 TMEM192 TMEM63A TMLHE TMOD3 TMPO TMSB10 TMSB4X TMX3 TMX4 TOMM20 TOMM22 TOMM40 TOMM5 TOMM6 TOMM70 TOP2A TOR1A TOR1AIP2 TOR1B TOR2A TOR3A TP53RK TPBG TPI1 TPM2 TPMT TPR TPRKB TPST1 TRA2A TRA2B TRADD TRAP1 TRIP6 TRIR TRMT112 TRMT5 TRMT6 TRNAU1AP TRUB1 TSC2 TSC22D1 TSC22D4 TSEN34 TSFM TSN TTK TTLL12 TUBA4A TUBB TUBB2A TUBB2B TUBB4B TUFM TXLNA TXLNG TXN TXNDC16 TXNDC9 TXNL4B TXNRD1 TXNRD2 U2AF2 UAP1L1 UBAC1 UBE2A UBE2G2 UBE2I UBE2K UBE2O UBE2Q1 UBE2R2 UBLCP1 UBQLN1 UBQLN2 UBQLN4 UBR5 UBXN7 UCHL3 UCK2 UFC1 UFD1 UFL1 UFM1 UGGT2 UMPS UNC5B UNK UQCC2 UQCRB UQCRC1 UQCRC2 UQCRFS1 UQCRQ UROD USO1 USP14 USP15 USP33 USP36 UTP18 UTP20 UTP6 UTRN VAPB VBP1 VCL VDAC1 VDAC3 VPS13C VPS26A VTN WARS1 WARS2 WASF2 WASL WBP11 WDR3 WDR48 WDR5 WDR55 WDR75 WDR76 WIPF1 WNT11 WTAP XRCC1 XRCC6 XRN2 XTBD1 XXYLT1 YBX3 YEATS2 YME1L1 YTHDF2 YTHDF3 YWHAB YWHAE YWHAG YWHAH YWHAQ ZBTB2 ZC3H13 ZC3H18 ZCCHC8 ZFP36L1 ZFR ZFYVE16 ZHX1 ZHX2 ZMYM3 ZMYND8 ZNF24 ZNF281 ZNF326 ZNF346 ZNF593 ZNHIT6 ZPR1 ZRANB2
